Gene lists read by software from the paper's tables and supplementary files (Rummagene). Names were converted to human gene symbols, whatever the organism studied; row order is not kept.

Genes (882): SPRED1, ZIC5, FRA10AC1, SPX, SLCO1B1, ACTN3, ST7L, ANO10, HTT, GPR180, PROM1, GOLIM4, ADA2, P2RY12, SLC28A1, NTF3, INTS6, BMPR1A, PDLIM1, PKD2L1, DCBLD2, SYNCRIP, ARGLU1, MAP3K13, TAS2R9, KANK4, PTRH2, STAC, OXGR1, CLASP2, AK4, TMEM92, ABCA8, RGS12, LEKR1, RBM20, PEDS1, COPS7A, ACTR3B, CDCA3, INPP5A, CDIN1, DDX11, TCP1, HEPHL1, SDAD1, ERICH6, AADAC, ALPK3, CCDC149, TAS2R8, NRIP2, CP, LRIG2, ENTPD3, RAI14, KCNA1, C12orf71, TEAD4, DIPK1A, SHH, CRTAP, GPR162, IFNW1, TAS2R13, ANKRD40, BTG3, ABHD12B, CMTM8, HAUS6, RAD51AP1, ZBBX, SLC51A, TPST2, WFIKKN2, PHB1, TAPBPL, TBC1D12, G3BP2, SHLD2, H3-5, ZNF644, SPATA6L, NCAPD2, PGPEP1L, ADAMTSL1, DENND4C, TINAGL1, TRIM69, NSD2, F2R, CCDC88C, CLCA4, LUC7L3, EXTL2, CPZ, DYNC1LI1, CBY2, PRH1, NMD3, LRRC23, PARP11, CXCL9, SH3PXD2A, NREP, STRAP, SLC33A1, RELT, ACER2, IPO8, RCHY1, ITFG1, CLEC1A, ARHGEF26, KCTD21, MTRR, ARSB, PTPN6, PPM1L, ARSK, TENT2, PSMC1, SERPINE3, SLC12A6, BCAS4, SYN3, RPS6KA5, SUCNR1, RBPJ, IL17RA, SPECC1, AFAP1L2, RGS9, PRKAA2, EPGN, KAT7, TRAK1, GAL3ST1, PELI3, DNAI4, CLYBL, SGIP1, EMG1, C8A, MED12L, LHFPL7, PRR14L, CXCL10, EDRF1, HACD4, FAM53B, FGF14, ARMS2, FBXL14, CCR4, JMJD6, TTLL7, PDE6C, GLIS3, ADISSP, SLC8A3, MLF2, CDH12, CMYA5, ARHGAP19, TTC8, ADNP, BTBD16, C19orf12, MEF2C, PASD1, MED21, LRFN4, METTL21C, CXCL5, GPR87, BASP1, IFNA21, NME1, SNRPB, PEDS1-UBE2V1, CCNL1, PAXIP1, ZNF619, P2RY14, A2M, SGSM1, RFPL2, MSI2, ESD, PPEF2, MTX3, TBC1D10A, AHCYL1, CPEB1, IFNB1, APPBP2, RGMA, KDM4C, ATP6V1E1, BNIP3, GRK5, SLCO4A1, TBCA, LRRC75B, CCDC39, POGLUT2, KIF2B, PLEKHA1, UHRF2, HSPA13, DUSP18, BCAT1, CASS4, TMEM52B, OIP5, TSPAN9, USP35, TEX30, TMTC4, SRRD, WBP4, BHMT2, SLC16A12, OPN4, MBLAC2, SERPINI2, CXCL2, USO1, CXADR, B4GALT5, PTX3, BCL2L13, SRSF2, TMCO5A, FETUB, MAP4K5, ATN1, IAPP, LGI2, PHGR1, LRTM3, HOMER1, NIN, GPR171, ACSM4, OTUD7A, CC2D2A, GRK3, GGT1, MAN2B2, MGA, ITFG2, AP3B2, RUBCNL, ATL1, DPP3, PLGRKT, TMEM14B, THBS4, NME1-NME2, GGACT, SOD2, IFT80, NOP2, KLHL42, PRH2, KCNK10, ANKUB1, POLG2, WDR49, UBXN7, ARMC7, RIPOR3, IRAG2, SH3GL2, RTCB, PDCD6IP, KIF20B, DGLUCY, THAP6, ACAN, DMBT1, SLC1A3, REP15, GPR149, TBC1D19, ADIPOR2, ELF1, TNFRSF1A, RAB28, YPEL2, SLC15A1, PRPF38B, MISO1, KLRF2, LIFR, GPR183, TLL2, HTRA1, CTNNB1, BHLHE41, LDB3, HS3ST5, SPAG9, TTLL2, ACADM, XPNPEP1, MXI1, PPRC1, RRP12, GDPD1, TFIP11, PRKACB, TAC4, SAXO1, RBM11, KIF11, SLIT2, ABCC3, EBF3, CPEB3, EHHADH, NECAP1, RAD52, AREG, P2RY13, LRRC8B, UTP18, CLEC1B, MFN1, KDM1B, BBS1, FGFR1OP2, BMAL2, PPM1D, SEC14L6, RNF157, RHOC, ARAP1, TFRC, CLEC2A, SNAI1, GALC, SREK1, GPR31, PES1, PYGL, RESF1, CPXM2, FKBP4, MTRF1L, LZTS2, IFT43, DHRS7B, TGM3, MEIS2, NRSN1, MTNR1B, ECHS1, LCORL, HTR5A, FBXO7, STON2, TIGAR, CD163, TAS2R7, BIVM, NEK9, MMRN2, DCP1B, DEK, SNRPD3, DENND5B, EGFLAM, FGF23, VMP1, USP32, PHB2, PTPN21, FAM25A, SPATA7, TULP3, ELAVL2, NLGN1, INTS2, NUTM2A, ATP9A, DHX36, CAPRIN2, TULP4, MRPL27, RCBTB1, CRMP1, NUP54, STAU1, ODAPH, GNA13, P3H3, FUBP1, SMCO2, ANKRD31, ERGIC2, RTF1, CFAP58, DUSP5, SERAC1, LTBP2, OTULIN, CCDC32, NOX3, AKAP3, IDE, GPR65, RAP2A, EVC, PCCA, NFIA, MMS22L, HPS3, C22orf42, CLEC7A, ERBIN, ZNF860, RPS6, KCNK13, ARRDC4, PTGIS, PLEKHF1, CWC27, SLC10A2, INTS13, IGSF10, IDH3B, CLEC2D, BAG3, CLEC9A, ZNF366, CD69, ALG8, TAS2R50, BPIFC, RBM4, CYP2C19, USP1, TNPO1, FLRT2, SPSB2, CACNA2D4, BHMT, NUTM2D, BIVM-ERCC5, CACNA1G, SLC25A18, INSL6, DCLK3, GALNT16, TCN2, NDUFA9, LIPI, GPD1L, ANKRD40CL, BDP1, SLC6A17, CDH6, MLF1, COIL, ACAP2, LRRFIP2, EIF3J, CXCL11, TGDS, FOCAD, CNOT10, C10orf120, ZIC2, BTBD8, SOX21, CRYBA4, LHFPL2, EPM2AIP1, PANK1, STT3B, MOBP, FAM117A, GMPS, YWHAH, PLCH1, SEC14L2, NRDE2, GLB1, ZNF217, CENPB, DNAI7, LRTM2, LXN, PIWIL3, RHBDF2, CNPY1, NTSR1, ARHGEF17, KLLN, CCNE1, PLD1, XRCC2, BCAS3, MARCHF5, KCNAB1, KATNBL1, RASSF8, CLEC2B, WNT5B, PGGT1B, EML5, METTL23, C13orf42, AQR, MYO18B, SEC11A, FCHSD2, RXFP3, ZC3H14, FYB2, ACSF2, SLC15A5, OSM, TLCD4-RWDD3, TBL1XR1, AMPD1, KLRF1, GAPDH, PIGK, GZMA, IFIT1, RYR3, PKN2, LHPP, TPD52L3, PFDN4, CACNA1C, WNT8B, WNT2B, DMAC1, RFX3, RGCC, PDK2, CYP24A1, PTGFR, SIGLEC1, IL31RA, CYP2C9, SLC22A14, BRD10, KCNA5, DNAJB4, FOXN3, GUCD1, MRPL51, C1S, SEC14L4, CDC37L1, FOXJ2, EREG, CCND2, ZDHHC24, MSANTD1, TRIM9, CAPZA1, COX11, SINHCAF, SLCO1C1, ARMH3, GFM1, TPI1, DPH5, ELOVL7, ADAMTS16, CLEC12B, BUB1B, SLC24A2, SLC5A1, SCPEP1, ANKH, CEPT1, SQOR, GBA3, ACOX1, NOP56, RFPL3, ACTN1, SPEF1, UNC93A, UBE2O, DDX4, PPM1J, TMPPE, MLH1, MCCC2, FBXO5, USP5, FNDC3B, CRACR2A, CNNM2, CDC42EP4, PATL2, EFNA5, INKA2, FOLR2, HEXB, HSPA12B, GFRA4, C21orf91, SNX7, WDR48, GPBP1, CDKAL1, ANKRD55, ACRBP, IPO5, CRYBB2, FHIP2A, LPCAT3, RBM4B, KCNG1, CMTM6, TUSC1, MRPS35, CNTN3, RGS17, NEDD9, CLSTN3, CASTOR1, RPS17, PYROXD1, ACOT11, NCEH1, AVEN, FCHO2, PSMA5, NDUFC2, PHKB, TRANK1, VEPH1, QKI, B2M, CLTC, LIPF, ADGRL2, CD4, WDR41, C12orf57, PEX5L, ETFBKMT, TMEM232, CHRM5, DCT, YTHDC2, SLC18A2, PI4K2A, VAMP1, ABCC2, BCAR3, CPA3, HPS4, OVCH1, M6PR, ZIC1, LARGE1, SBSPON, RNF144B, HLTF, CDC25B, CTBP2, FOXM1, DNAJB6, PPP1R9B, SOS2, IFFO1, KCND3, MTFP1, NHLRC2, ZPBP2, TAFA3, ZNF384, SF3A1, SHOX2, TGM6, GNB3, RHNO1, CCDC157, SPATA16, NARS2, DHX40, NUMB, EPB41L4A, CPSF4L, RARRES1, ADGRA3, PTCD2, GABARAPL1, MRPS27, ABLIM1, RAB11FIP2, DYNLT2, MANSC4, ELAPOR1, AP2M1, CDKL2, SMARCA2, SPEF2, CRHBP, TAS2R10, TRIM36, LIPK, NDUFC2-KCTD14, TRIO, TM4SF4, ART3, HHEX, GLDC, PNLIPRP2, SLIT1, BLOC1S6, FAR2, VCAM1, CXCL8, CHCT1, EFCAB11, MAK, ERCC5, TAS2R20, BID, AADACL2, SLC9A8, MTAP, TIMP3, FBXL5, GBP1, PLIN2, GFRA1, TDP1, C1orf185, PDZD8, GPR68, CD27, COL11A1, TIPARP, FGF6, MRPS30, EIF2B5, POLR3G, EN2, SENP2, KNL1, OLR1, DAOA, TOB1, TSSK1B, PACRG, TRIM25, STX18, CXCL3, ADAM33, RRAGA, GRIK3, CFAP90, KIAA1671, MICAL3, DERA, LAG3, LTBR, PI15, NAAA, TMEM171, HORMAD2, PLSCR2, MOV10, ME1, SCARB2, KLRB1, TSPAN11, SERPINI1, RNF121, ASPHD2, RAB6A, LIF, CD163L1, ING4, SNCG, SEL1L3, PTMS, NME2, CD9, RBP4, RASGRF2, GOLGA4, RNF215, ZNF343, FFAR4, ELAVL4, GIPC2, GAB2, EME1, SOX1, GBF1, ADIRF, L1TD1, C3AR1, GRB2, LRRC59, LPAR5, IL33, STK38L, PSEN1, ADCY2, IQCJ, TTC14, ORC3, CRYBB1, SPACA7, SV2C, CALHM3, GPR26, COG3, SUSD5, ANKRD22, CYP2C18, SLC35E4, PPARGC1A, TM9SF2, SIAH2, JAKMIP3, GLUD1, NALCN, OTULINL, STXBP3, CLEC12A, RGS6, PLG, TTC28, ERC1, DEPDC5, UBE2W, VILL, EIF4G1, APC, GSDMA, CHD4, GYG1, TMEM121B, MARCHF11, BEND5, VEZF1, GPR18, ZIC4, ENDOV, TSHZ2, RNF114, INSIG1, PZP, ADD3, SEC14L3, JAKMIP1, SLC5A4, OSBPL10, HECTD2, EXOSC1, RBP5, PLEKHG6, SEZ6L, TM7SF3, FERRY3, FMN1, RBM33, ETFRF1, PIANP, HDHD5, RECQL, CRYBB3, ENO2, SCNN1A, RBM14-RBM4
Column: 12032_2022_1877_MOESM2_ESM.xlsx-Tabelle1-GeneSymbol
Caption: Supplementary file2 (XLSX 75 kb)

Genes (1360): TAPBP, SUV39H2, SLC6A11, UPK3A, STEAP2, FMO4, TSPAN15, SLC10A7, EYA4, CHCHD10, CXCL5, GATAD1, TRPM8, CALR, CALML3, PLA2G2A, IGFBP3, PRPF38B, PHF21B, EHD3, FUT6, RRAD, SLC12A2, FABP4, LTBP3, GRIN1, CUX2, STARD10, MAFB, DCPH1, SLC3A1, KLRD1, PRDX1, SUPT6H, NKX3-2, IL24, CRISPLD2, TNNI3K, PARP14, EHD2, MAZ, ZCRB1, LRP1B, ABHD1, GCDH, GPR26, BNIP3L, AP1G1, OGDHL, CD8B, ALDH1A3, PCNX3, LRP5, ADRB1, ERVFRD-1, ATP6V1H, BCAN, FOXJ1, BPI, MICU3, LILRA4, BMP3, NELFE, ITM2B, ANAPC7, PLXNA1, ITGBL1, DHDH, EHMT2, CRHR1, STAT6, LY6H, CNTN1, CCNK, SEZ6L, CYP2J2, KRT13, CD151, CNR1, VGF, AKR1B10, GRPR, IKZF3, C1orf226, CHST6, MOSPD3, AGFG1, SC5D, BLK, CHGB, NNAT, GRIA3, TGM1, SEZ6, CFAP61, CLDN6, GRIK1, SIRPA, LRTM2, DEPP1, KCTD1, COL4A4, PIP4K2C, TSSK3, WDR72, RPS16, PNLDC1, CCN6, IVL, NPHP3, LALBA, DYRK2, XK, ZBED2, KRTCAP2, CARTPT, DIP2C, ARSB, SLC1A3, LGALS2, DSG1, SMAD9, CBS, ZNF782, IZUMO4, DUSP9, VAPA, SLC44A5, TLE1, ARMCX2, NR2F2, FDCSP, REM1, SOX12, AMPD2, CKM, GNG3, GRM4, FOXN3, FZD9, SNX19, C2, ABCC12, AGO4, LCT, SFTPA2, RO60, SGSM3, LRRC47, FAM107B, TNNC2, MYH2, STX19, UGT2B15, COX20, SIAH1, WDR4, GAB1, SFTPD, MTA1, CCDC167, FAM167A, FGD4, TYRP1, CCDC144A, SIRT1, S100G, CPLX2, HNRNPDL, ARHGAP39, C8orf34, TMX2, IL36R, NMU, RREB1, AGAP1, PM20D2, ALDH1A2, CD177, SYT4, LY9, ABCA13, SRMS, PCDH10, KERA, KPNA4, USH1C, CD40LG, NAAA, TSSK6, CNOT6L, MGAM, DLX3, BCL10, SCN3B, PCBP2, PCYOX1, ESRP2, FUS, CR1, TUBA3C, TAFA3, PLOD3, MID1IP1, ILK, LEFTY2, SLC16A10, MYO1F, GRIN2A, PNMA3, VWA5B2, CD14, UBE2E1, GREM1, FGL1, MYPN, ST13, DRC2, PTBP1, ERLEC1, ERBB4, LBP, ACAP2, STX10, HP, CTH, SLC6A16, ZNF774, CTSG, ITGB6, BBS1, TBC1D2B, FCGR3B, TGFA, HNRNPU, CNN2, MYH3, JSRP1, ATP6V1B2, DDC, HNRNPH2, ZRANB2, DNAH11, ZNF280B, CTBP2, P2RY12, ANK1, STC2, TRH, SLC25A18, SLC2A12, H2BC18, MTURN, STS, PPOX, TNNI2, GNL3L, OTX1, CNST, HDHD5, PGC, COMMD6, AQP7, ACHE, SLC23A1, MUC21, CTPS1, FAS, HLA-B, THPO, ONECUT2, THAP12, MYCN, GABRB3, CLDN10, DMBT1, RGS9, CASP8, RP1, PEX2, NFYB, HCFC1, FAM181B, COL4A1, FAM174A, DYNC1I1, TAS1R3, DDIT4L, TUBB1, ATP5MJ, GDPD2, GPR87, XAGE1B, ORC2, ACTA1, RYR3, LRCH4, P2RX7, PLEKHA7, PAH, CD72, SERPINB2, TBX18, CEL, CLDN11, LHFPL4, KANSL1, ROM1, TMEM25, SMAD3, EPHX2, TBX19, CRIP2, MARCO, TCEAL4, ZC3HAV1, DDX3Y, KLK2, TCF25, MYL6, SNX9, MIB1, DCTD, KLHL41, RNF4, KIF1A, TTC31, DHX34, KCTD15, RBBP6, RTN4RL1, SLC26A4, UGT3A2, C1orf21, ATP1B3, THAP4, RERGL, KRABD2, ODF2, SIRT4, APOC2, SCP2, KIAA0319L, EMP1, CHURC1, CSAG1, CAMP, HCAR3, COL11A2, PCSK1N, IRX3, KIRREL2, NKX2-2, MAGEC1, BNC1, OARD1, CACNA1I, NAP1L3, ATP6V1G1, FBXL7, PRSS21, SCRG1, MAL, TEPSIN, SLC25A26, FEN1, HPD, TNFRSF9, PCDH1, GABBR2, SCEL, RASAL2, VPS28, CYP24A1, SLC2A14, FAM135B, CACNB3, RWDD2B, SERPINB7, HNF1A, KLK12, AMMECR1, PTCH2, AFP, CNTROB, NRG1, MAGEA2, ACE2, SEMA5A, RPS4Y1, PPP6R2, SLC30A2, SMYD1, CLEC3A, NSMCE1, CAD, ART4, SLC27A6, EFHC2, PSD, SYP, LGALS7, PRELID1, PRLR, TMEM132E, CST4, UBE2V1, TRAPPC10, SMAD6, STXBP5, BBOX1, ODAD1, RTBDN, MRTFA, NR3C1, EN1, GTF3A, MAGEA9B, IL12RB2, TLX1, FABP6, TCL1A, TDRD1, CREBBP, MBD2, ROMO1, COL9A3, SPMIP5, DNASE1L3, TMEM161A, ATP6AP2, RETREG3, MTERF4, CHMP4A, RASSF7, NPC1L1, CXCL10, OGDH, LAMC1, MYH7, AGAP3, ANKLE1, ZBTB48, OSBPL9, HOXB2, CUL5, HDC, FCRLA, GPR4, GRIN2C, MUC4, SYCE2, PGLYRP2, SLC9A5, GPRC5A, ABCA4, DAD1, GRINA, H2BC9, BTLA, RHCE, TCEAL7, ASB8, C12orf60, TSPAN8, TNNT3, IL10RB, DENND5B, JUP, C6orf62, CTLA4, MZT1, KCNK17, CYTL1, TNNC1, PIK3R2, SCG3, HNRNPH3, SPIN3, WDR26, FXYD1, TM4SF19, NFX1, HSD3B2, LPAR3, SALL2, PCMT1, TXNIP, NRK, BRINP2, ATP8A2, GLDC, TNF, BAD, PAX2, JUND, SENP6, SCGN, ZC3H12A, STRC, GREB1, DAPP1, CDH10, SYTL3, DIO3, RRP9, CSMD3, RPL41, CALM2, ALOXE3, SURF2, PARP1, GET3, C6orf15, PDZRN4, CNNM1, ADH1C, IFFO2, MYBPC2, ZMYM3, PRIMA1, FKBP9, CCDC88C, SCD, FBXO43, FAM168B, PAX1, KPNA2, MAT1A, IL22RA2, B4GALNT2, ATP1A4, FGD1, NTRK3, EIF4G2, SMAD5, PNCK, CDH7, EREG, TUBA4A, ASCL1, SLC7A1, SPAG1, BEX1, ATP2C1, ALDH3A1, ZFP36L1, PFN2, CCL13, LMOD2, CFTR, HEMK2, AGXT, GAA, CD74, P2RX2, NUF2, PTTG1IP, FOXA3, MAF, RRP12, SMAD4, TOP3B, PEX5L, TINCR, FANCB, AGAP4, GNLY, TLL2, DPYSL5, NRXN1, CDC37, FUBP3, DHX38, FBXW4, FAM20A, KLK7, GATA3, GTF2I, ZIC2, RADX, S100A6, DNAI1, ANKRD1, NEURL4, SLC8A1, RNF11, MYF6, MAF1, GAL, PHEX, GSTA2, EMC8, B3GAT1, NPM1, SLCO4C1, TPM1, ACTN2, BCL2L2, CTSC, ROPN1B, SCNN1A, SLC1A4, CST9, VPS9D1, PSTPIP1, TMSB15A, VKORC1L1, NAV1, TCHH, SULT1C3, CYP11A1, IP6K3, MINDY1, ARMC10, AGGF1, KRT14, PICALM, MARK2, ABCA10, SAR1A, DRP2, XG, RUFY4, ADIPOR2, TMEM182, SPANXA2, ANKRD17, ADAM9, EPO, KRT83, PIP5K1A, ASXL1, MTSS2, GMIP, HTR1D, DSG2, CGA, TMEM170A, KCMF1, LMTK3, TPH1, SOX2, RAB11A, STT3A, COL26A1, DHRS9, CRYBG2, SALL1, KLHL14, ADCYAP1, UBQLN1, SURF4, ADRA2B, GPR75, SERPINB3, CCT4, NDRG3, GPR55, CIDEA, CNOT11, SNX1, PGRMC1, FAM177B, ACP3, CPEB3, TIMM44, NOTCH3, UBAC2, C6orf89, SLC7A4, ACP2, STOX2, CAMSAP1, KLK13, NOTCH4, PYHIN1, CHRNA9, DAPL1, MAGEC2, TMEM59, SNAP25, TUBA1B, ATM, SCAF11, OPRPN, TTL, H3C4, PDCL, NFE2, SYNPO2L, HMGA1, GLG1, ALOX15, OBP2B, VWDE, PYDC1, POLDIP2, ADAM15, CSTB, MTFR1L, ATOX1, DUOXA1, GZMM, FKBP5, PLAC1, SOSTDC1, AKR1D1, MSLN, TSC1, SGCG, PPARGC1A, DPYSL2, TMPO, TSPAN18, RELN, SPIB, MAEL, DYDC2, ACBD3, SLC22A3, JARID2, RUNDC3A, SPRR1A, TDRD9, MNX1, CSAG3, CFL2, RNF13, LIN28A, SLC35A4, MAGEA4, DDX18, ROBO2, SLC8A2, SLC26A1, ELMO1, CYP26A1, NIPAL1, SLITRK5, ZIC1, SH3GL2, TNNT1, LTA, CACNG1, MT1A, SLC6A8, ZDHHC6, CYC1, TBC1D3G, PRDM16, HAO2, FNDC1, TMEM268, CXCR5, PAX7, MPP7, CEP20, NOP53, SAXO4, PNMA5, CUBN, NLRP5, HADHA, XXYLT1, HAUS3, DCD, SLC35F3, FN1, KLHL1, SH3D19, CASKIN1, NLRP7, BLMH, KIF13B, APOE, ACTG2, GABRP, UBE2L3, CCDC159, MYT1, KRT6A, SULT4A1, CCL11, EIF3H, DNAJB1, DUSP5, EIF3K, PEBP4, MTA2, PADI3, SLC25A40, TTYH1, CPSF1, INTS12, ZNF529, PGM1, DSCAML1, RRM1, MUC13, UCP3, CST5, VPS4A, TUBGCP5, SIRT7, TRIM55, NPY, SCGB2A1, LRIF1, ZFP42, SPTY2D1, CAPN2, DYNLRB2, NSG2, MAVS, WDR1, GRWD1, CTNNBIP1, RRP36, DRG1, HPN, RAPGEF1, SLC16A7, UAP1, CACNG6, ASIC2, CFAP410, KIAA0319, SLC6A15, CELF5, MIER3, SLC26A7, RIC8A, CTNND2, JUN, GP1BA, CYP2A7, TRIQK, CDCA7, TUBA3E, FLNA, PDPK1, AMBP, MAGEA12, GPD2, CRYM, ALDOA, MAPK4, SALL4, ADGRB1, P2RY11, INO80C, SELENOI, PXDC1, SERF1A, VEGFD, FBN3, HTR3A, FGB, CRTAC1, PVALB, TMEM71, TGM3, DLG4, ACSL6, COQ8A, AKR1B15, SPAG17, TXNRD3, MAGEA1, RERE, NAA15, GOT2, SLC24A5, FAM114A1, OPRK1, TDRD12, SOD1, KCNQ3, TRAPPC2L, HORMAD1, SERP1, ZMAT4, CAMK4, ACTL8, WSCD2, UCP1, PHGDH, NARS1, PPP4R3B, ATP1A3, PI4KA, DHRS4L2, GPR88, ALG11, AGR3, OLFM4, DNAJC4, CPT1A, IL12RB1, SPARC, ABL1, PTPN13, DNPEP, CACUL1, TSPAN31, PAFAH1B3, ZNF207, ZXDB, CCDC183, EPDR1, UNC13A, ENTREP2, NRL, LMCD1, RPL7L1, RAG1, COMMD9, UGT1A6, DHX15, BAG5, TRIM67, SLC4A4, KLK14, SLC38A2, ASAP1, CHRDL2, SBSN, IRX4, PTGFR, EFHD2, CD164, KRT20, SEPHS2, NME1-NME2, IQCB1, LDHA, P2RY2, TRDN, ADAM32, GZMH, PCDHA1, TRNAU1AP, RFX5, NPY2R, KIF17, ESYT1, DIP2B, EYA1, TGFBR1, GCNT4, CHRNB2, EWSR1, GSN, LIN7A, SIM1, MYO16, PPP4R4, UGT2B4, SUCNR1, PABPN1, ZNF43, NKX2-5, UBE2N, RNF185, ITIH2, CSTA, WIPF1, PCDH9, PDHX, PTPRC, CHEK1, RPP40, ABHD12B, AIP, ROPN1, GPR37L1, COCH, KLK6, CASQ1, ZNF880, EIF2AK2, GUK1, CLDN9, RNASEL, RNF44, POLR2C, SLC22A23, CCDC61, MINK1, CSNK1G3, ITPRID1, ADGRF1, GATA4, IGSF3, PSMD11, DGKD, AGR2, PLA2G10, CREB5, INA, COLGALT2, CETN2, TMPRSS2, HOXB13, COL4A6, SLC25A25, IGDCC3, GSTA1, ARHGAP36, KLRB1, PTPRZ1, OVOL2, MACC1, TGM5, THY1, CYP4F12, CYLD, CCSER1, CR2, TNNI3, COL6A3, TATDN1, TRAPPC11, MOGAT2, SLC2A6, YRDC, SUB1, MYL2, LTA4H, HAMP, KLK8, NELL1, EIF3G, NRAP, LACRT, MS4A8, NENF, TRIB3, CADM2, SYT8, SMARCD1, ERCC1, WDR31, CAMK1, PRDM8, CAMK2D, ARSL, UPK1A, KRT75, HACL2, RIPK4, HECTD4, GDF5, EMX2, MAGEA3, SUN2, VAMP4, H2AC8, NBPF10, HINT3, PYGM, EIF3CL, ADAMTS8, CROT, TPST2, CAPSL, ASTN1, HBA1, NDUFV1, RANBP3, GYS1, FOXM1, CDH6, KIF19, UTRN, NRTN, KRT1, MYL1, ANO10, VGLL1, SLC52A1, VPS37C, GFM1, CSNK1G1, SLIT1, MAST1, STK38L, VDAC2, HNF4G, SLC9A2, SLC38A4, ULBP2, ZNF445, PTGR3, SLC4A2, AQP9, GRB14, SLC13A2, NPR3, POLR3H, ZNF606, LRRIQ1, MAP1B, PTH1R, DPYD, MAP4, EMC10, NBPF15, SPARCL1, CKMT2, PRSS33, RHBDD3, PRR14L, NUP43, MTHFR, LUM, MOCS3, MUC2, CCNB3, SIGLEC15, ZNF488, S100A7A, LY6D, SFRP4, INSM1, ALPL, OPA1, DAPK3, ALG6, CSRP3, WNT11, OXGR1, CXCL2, S100A7, YIPF3, SMAD7, MYO18B, YIF1B, HIVEP3, DNAJC5, NDST1, FOXC2, SPRR3, NLE1, MBTPS1, HSD17B14, CHGA, CCL20, TLCD3B, HNRNPH1, IGF2BP3, CHST4, WASHC2A, VRK2, NCAN, YARS1, TNR, EXOSC6, BHLHE22, SLCO1B3-SLCO1B7, WWP1, CRACDL, ARFGAP2, LSM12, SLC40A1, HABP2, SKIC2, FAM184B, MMEL1, C6, DNAJC3, PIK3C2B, GPIHBP1, ZBTB21, DMRT2, TMEM213, BCL3, PYY, PLA2G3, ELAVL2, ACTC1, CLTC, MAGEA6, SLC25A10, WBP2, RASSF1, BRSK2, KRT86, NAT2, PIK3C2G, CFP, ATN1, SYNGR2, CCNA1, CASP14, SHROOM2, WDR17, CA3, NPAS1, CPA6, TMF1, ABHD14A, AVPI1, LILRB3, MT1M, MLC1, SEMA3D, SHISA5, DOC2B, KCNJ16, CACNA1G, CDH19, TRAP1, DMC1, DLK1, DNER, AICDA, CT83, FGR, SHLD1, MYH9, CNTN3, HNRNPK, DCANP1, HSD11B1, LRRC15, RBM47, WNK3, ZBTB7B, CSF2RA, PNMT, STIM2, ETAA1, BCL7B, ARLN, STUM, RAB19, HSP90AB1, SYT5, SPINK5, VMA12, GRHL1, GRN, PDLIM7, IRS4, PSCA, UGT8, SLC12A1, EEIG2, TBX21, SFPQ, RSPH4A, GAD1, VSTM2A, WIF1, METRNL, NREP, NXPH1, TIMELESS, ATP2A1, DLG3, COL9A1, VIPR2, CNGA1, EPHA8, NONO, RIOK3, DCSTAMP, SLC25A27, FKBP4, MTIF2, PRRC2A, DENND2B, CSN2, FCGR3A, SLN, LRRC10B, UGT2B28, RGN, KLHDC8A, JUNB, INCENP, RBM8A, PSMD5, PIANP, PPP1R9B, PLAU, HEXA, CCT6A, C9orf72, VWF, SCUBE1, FBN1, TNNI1, WT1, PLAC8, CREBRF, WNT6, METAP2, ACADL, CA14, MORN3, ABCC2, SLC4A1AP, EMB, DNAJC14, SULT1C2, PNLIPRP3, NRAS, GIPR, KIF3A, LSAMP, PCP4, WDR89, CLTA, EDN3, GPX2, ATP2B2, PTCHD1, ULBP3, PCSK9, GLRA3, FGG, DDX24, FAM3D, MYH1, PCSK2, SSH2, WNT9A, KLK3, RAB21, GCM1, DRD2, GJB6, SNTB2, SBF1, XIRP2, PRR27, PI3, PYCR3, HS3ST2, RNF38, TFE3, KNDC1, SPINK8, CSN3, SIPA1L2, GRIA4, DCTN5, LPAR1, AZGP1, TEX261, ANAPC1, ZPLD1, MCCD1, NTNG1, TIPRL, SPAG6, TPSD1
Column: 12032_2022_1877_MOESM3_ESM.xlsx-Tabelle1-Symbol; 12032_2022_1877_MOESM5_ESM.xlsx-Tabelle2-Symbol
Caption: Supplementary file3 (XLSX 137 kb)

Genes (61): ACAP2, PTGFR, MYO18B, CTBP2, LRTM2, NAAA, TGM3, PPARGC1A, NME1-NME2, CXCL2, DMBT1, SLC25A18, SH3GL2, HDHD5, SLIT1, PPP1R9B, TPST2, RYR3, FOXM1, ABHD12B, CXCL10, CNTN3, CYP24A1, GPR26, SLC1A3, STK38L, ZIC2, GFM1, OXGR1, SUCNR1, CDH6, CLTC, RRP12, ANO10, P2RY12, ABCC2, CACNA1G, PRPF38B, CXCL5, RGS9, TAFA3, BBS1, TLL2, CPEB3, ZIC1, ATN1, FKBP4, EREG, ADIPOR2, CCDC88C, GLDC, PEX5L, DUSP5, SCNN1A, ELAVL2, ARSB, DENND5B, SEZ6L, KLRB1, FOXN3, GPR87
Column: 12032_2022_1877_MOESM4_ESM.xlsx-Tabelle1-Symbol
Caption: Supplementary file4 (XLSX 16 kb)

Genes (34): CDH6, SLC25A18, SEZ6L, FKBP4, NME1-NME2, PPARGC1A, TAFA3, GPR26, GFM1, BBS1, ATN1, SLC1A3, ELAVL2, SLIT1, CLTC, PPP1R9B, NAAA, RRP12, TLL2, CNTN3, ADIPOR2, CXCL10, DENND5B, RYR3, SCNN1A, ACAP2, STK38L, DMBT1, FOXM1, PTGFR, MYO18B, SH3GL2, ABCC2, TGM3
Column: 12032_2022_1877_MOESM5_ESM.xlsx-Tabelle1-Symbol
Caption: Supplementary file5 (XLSX 52 kb)

Paper: PMC9646617
